Source: Rummagene, which extracts columns of genes from supplementary tables. Genes are given as human symbols even where the study used another organism, and not in the table's order.

Genes (15): CCN1, F2RL1, C1orf74, COL4A5, CCND2, GPRC5A, ARRDC4, GPAT3, PTGFRN, SLC7A5, XYLT1, ADGRF4, SH2D5, NKX3-2, TMCC2
Column: 12935_2025_Article_3653.nxml-Table_1-Gene_name

Paper: PMC11765915
